Paper: PMC2656524
Gene lists read by software from the paper's tables and supplementary files (Rummagene). Names were converted to human gene symbols, whatever the organism studied; row order is not kept.

Column: 1471-2164-10-87-S2.xls-Additional_File_2-Unnamed_14
Caption: all examined time points. The estimated False Discovery Rate (FDR) of DE genes was 0.0**2**  Additional file 2Annotation and expression values of the 543 differentially expressed genes between broilers and layers. This file provides the probe set annotations and expression values of the 543 differentially expressed genes at all examined time points  Click here for file
Genes (242): ABCF3, ACAP2, ACE, ACHE, ACTA1, ACTR3B, ADAMTS20, ADAMTS6, ADAMTSL2, ADIPOR2, AFG3L2, AGPAT5, AGTPBP1, AKAP9, ALDH1A2, ANKRD1, ANKRD22, AOX1, AQP3, AQP4, AQP9, ARL4A, ASB11, ASB2, ATL1, B2M, BLVRA, BTBD7, CA2, CA4, CARMIL1, CASP6, CBY1, CD9, CD93, CDCA8, CERS4, CKAP2, CLDN5, CLN5, COL11A1, COL14A1, COL28A1, COL4A2, COL8A1, COL9A1, COL9A3, COMT, COMTD1, COQ8A, CP, CPNE3, CRYAB, CRYZL1, CSRP3, CTSC, CXCL14, DACT2, DCBLD1, DCUN1D5, DCX, DECR1, DGAT2, DIMT1, DIO2, DKK2, DKK3, DNAJC3, DRD3, EDNRA, EDNRB, EGFL6, ENTPD2, ENTREP1, EOGT, EPSTI1, ERO1A, FABP4, FABP6, FBXO30, FCF1, FGF1, FGF16, FGFR2, FHL2, FKBP1B, FKBP5, FOXD3, FOXG1, FUBP1, FUNDC2, GCLC, GJA1, GNG10, GNPAT, GNPTAB, GOLM1, GPM6A, GSTK1, GSTZ1, GTF2H1, GTF2H5, HDAC11, HEBP2, HECTD2, HERC4, HPGD, HS6ST2, HSD17B7, IFIT5, IL15, IL23R, IMPA2, INCENP, IQUB, ITGB3BP, ITIH5, KAT2B, KBTBD8, KIF1B, KLHL23, KMT2C, LARP4B, LPIN1, LYG2, MAFA, MANEA, MAP1LC3A, MATN3, MB, MBP, MCU, MDM2, MICU2, MITF, MRAS, MTMR7, MUSTN1, MXRA5, MYBPC3, MYC, MYH2, MYH3, MYH7B, MYH8, MYL10, MYL3, MYLK, NAA30, NDE1, NDUFS3, NFIL3, NOCT, NRSN1, NSDHL, OLFM1, OLFML1, OSBP2, OSBPL2, OSGIN1, OTUD7A, OXCT1, OXSM, PDCD4, PDIA4, PDK4, PDS5A, PECAM1, PFKFB3, PHKB, PITPNM3, PLA2R1, PM20D2, PPTC7, PROS1, PRPSAP1, PTCHD1, PTER, PTGDS, PTTG1IP, PVALB, QSER1, RABGGTB, RAD1, RANGAP1, RBFOX2, RDM1, RHOG, RIMBP2, RLIM, ROR1, RORA, RPF2, RPL3L, RRM2B, RSAD2, RYR1, SAMD9L, SCG5, SCP2, SEC14L1, SGMS1, SHQ1, SIM2, SLC25A30, SLC4A1AP, SLC9A7, SLU7, SMOC2, SMPX, SMTN, SMYD1, SPART, STRN3, STYK1, SUCLG2, TAF1D, TAL2, TANC2, TBC1D2B, TECR, TFDP2, TFPI, THAP12, THSD4, TIGAR, TIPE3, TLE4, TNNI1, TNPO1, TOM1L1, TPP2, TPPP, TRIB2, TRPV6, TRUB1, TTLL7, UCHL1, UGT8, UTP11, VCAM1, ZYX

Column: 1471-2164-10-87-S6.xls-Additional_File_6-Unnamed_14
Caption: be recognized as potential Quantitative Trait Expression (QTE) genes in chickens (see Additional file **6**)  Additional file 6List of genes with expression patterns correlated with the growth rates of broilers and/or layers (QTE genes). This file includes the list of genes with expression patterns correlated with growth rates of broilers and/or layers. The probe information, annotation and expression values of each gene are included  Click here for file
Genes (976): AAK1, AASDH, ABCA3, ABCB1, ABCB6, ABHD13, ABHD2, ABLIM3, ABTB2, ACAP3, ACHE, ACOX2, ACP6, ACSF2, ACSL4, ACSS2, ACTR10, ACTR3, ACTR5, ADAMTS15, ADAMTS19, ADAMTS2, ADAMTS20, ADARB1, ADAT2, ADCY1, ADCY9, ADORA2A, AGK, AIF1L, AKAP17A, AKR1B10, ALAS1, ALDH1A1, ALDH2, ALDH5A1, AMBRA1, AMN1, ANAPC5, ANKIB1, ANKRD1, ANKRD13C, ANKRD26, ANKS1B, ANLN, ANTXR2, ANXA8L1, APBB1IP, AQP11, ARFGAP2, ARHGAP15, ARHGAP18, ARHGAP20, ARHGAP28, ARHGAP29, ARHGEF10L, ARL3, ARNT, ASB15, ASH1L, ASMTL, ASPM, ATF4, ATF6, ATP11A, ATP13A1, ATP1B3, ATP2B1, ATP2B4, ATP5F1C, ATP5PD, ATP6V0A1, ATP6V0B, ATP7B, ATP8A1, ATP9A, ATRN, ATXN2, B3GALNT1, B3GALNT2, B4GALNT3, BACH2, BBS5, BBX, BCAS1, BCL7A, BCLAF1, BCORL1, BLOC1S4, BLOC1S6, BMP15, BMPR1B, BNIP2, BRS3, BTBD3, BTK, C2CD2, C4A, CABLES2, CACNA1C, CACNB4, CADPS, CALCR, CALD1, CAMK2A, CAMKK2, CARMIL1, CASP8, CASR, CCDC28A, CCDC60, CCDC66, CCDC83, CCNA2, CCNDBP1, CCNF, CCNH, CCNI, CCNY, CD247, CD3D, CD3E, CD44, CD8A, CDAN1, CDC14B, CDC37L1, CDC40, CDC42, CDCA8, CDK11B, CDK17, CDK8, CDK9, CDT1, CEP135, CEP152, CEP350, CEP57, CEP63, CEP76, CERS6, CERT1, CETP, CFAP58, CFL2, CGGBP1, CGNL1, CHD9, CHDH, CHERP, CHKA, CHMP1A, CHODL, CHST11, CLCN1, CLCN3, CLCN6, CLEC16A, CLEC3B, CLU, CMAS, CMTM7, CNBP, CNKSR3, CNR2, COG6, COL1A2, COL21A1, COL25A1, COL28A1, COL3A1, COL4A1, COL4A2, COL5A2, COL6A1, COMMD7, COMT, COPE, COX6C, COXFA4, CPAP, CPEB3, CPZ, CRTC1, CRYAB, CRYM, CSF2RA, CST3, CST7, CTDP1, CTNNA2, CTTNBP2NL, CUL1, CYLD, DAGLA, DALRD3, DAPK1, DBF4B, DCAF7, DCLK1, DCLK2, DDX6, DENND2C, DEPDC5, DEPTOR, DGAT2, DHODH, DHX40, DIAPH3, DICER1, DKK2, DKK3, DLC1, DLL4, DMAP1, DMD, DMRT1, DNAJB4, DNAJB5, DNAJC12, DNAJC15, DNAJC19, DNAJC3, DNAL1, DOCK5, DOCK8, DPH5, DPM1, DPP8, DRC4, DRG1, DSG4, DTX2, DUSP16, DUSP28, DUSP8, E4F1, EBF2, EBF3, ECI1, ECT2, EDEM1, EFHC1, EHHADH, EIF4ENIF1, EIF4G3, EIF5, EIF5B, ELMO2, ELMOD1, ELP4, EMB, EML5, ENOPH1, ENPP6, ENPP7, ENTPD4, ENY2, EOGT, EPB41L3, EPHA6, EPHB6, EPRS1, ERBIN, ERCC6, ERRFI1, ESPN, ESR1, ESR2, ETAA1, EVI2B, EVL, EXOSC7, EXT1, F2R, F2RL1, FA2H, FAAH, FADD, FADS2, FAF1, FAM117B, FAM20C, FANCG, FBF1, FBN1, FBN2, FBXO28, FBXW4, FBXW7, FEZ2, FGD4, FGD5, FGD6, FHL3, FKBP4, FKBP5, FLT1, FMN1, FMNL2, FNDC1, FOXD3, FOXJ2, FRAS1, FREM2, FRMD4B, FSD2, FSTL1, FUCA2, FZD6, G3BP2, GABPB2, GABRB3, GABRG2, GALNT11, GALNT5, GAMT, GATM, GBF1, GCAT, GDNF, GEMIN4, GEN1, GIGYF2, GIMAP8, GJB6, GLIS2, GLRB, GNG4, GNPNAT1, GOLIM4, GPR174, GPR26, GPR37, GPR55, GPRC6A, GRAMD1C, GREM1, GRIA3, GRK4, GRK7, GRM7, GTF2E2, GTF2H3, GTPBP8, GUCY1A2, GZF1, GZMK, H1-2, HABP4, HCK, HDAC10, HDAC11, HDLBP, HERC2, HERC4, HES5, HESX1, HIPK3, HMBS, HMMR, HNRNPLL, HOMER1, HOXA11, HOXC11, HSD17B10, HSD17B12, HSPA14, HSPA9, HSPB3, HSPB8, HYDIN, IARS2, IFNGR2, IFT122, IFT54, IFT88, IGF2BP1, IGSF11, IGSF6, IL13RA2, IL16, IL18R1, IL6, IL7R, IMPA1, IMPACT, INPP4A, INSR, INTS8, IQCH, IRF8, ITGB2, KAT2A, KAT2B, KATNAL1, KBTBD12, KCNAB2, KCNF1, KCNK1, KCNK5, KCNS2, KCNT1, KCTD20, KCTD3, KDM1B, KIF14, KIF26A, KIF5C, KIF9, KIN, KLC1, KLF5, KLHL26, KLHL27, KLHL8, KMT2C, KMT5A, KPNA3, KPNA4, KRT20, KRT23, KSR1, KYAT3, LAMB1, LAMB2, LAMP1, LARS1, LATS1, LCMT2, LCP1, LCP2, LEMD2, LFNG, LGALS3, LIG3, LIMK1, LIMS2, LIN54, LITAF, LMBRD1, LRCH2, LRIG1, LRRC39, LRRC41, LRRC58, LRRC8C, LRRIQ1, LSM10, LSM7, LTC4S, LYZ, MACF1, MAD2L1, MAN1A2, MANEA, MAP1A, MAP3K19, MAP3K4, MAP6, MAPK12, MAPK14, MAPK15, MAPKAPK5, MASTL, MAT1A, MATN1, MBL2, MBNL2, MBNL3, MCAM, MCF2, MCFD2, MCUB, MDH2, MDN1, MED10, MED31, MED9, METTL4, METTL8, METTL9, MFAP5, MIA3, MICAL3, MICALL2, MKKS, MKRN1, MME, MMP7, MNAT1, MND1, MPC2, MPPED1, MRPL1, MRPL13, MRPL17, MRPL38, MRPL42, MRPS27, MRPS31, MSH3, MSH6, MT2A, MTCH2, MTERF3, MXRA8, MYBL1, MYBPC3, MYC, MYF6, MYH4, MYH8, MYH9, MYL4, MYO16, MYO1F, MYO9A, MYO9B, MYOF, NAP1L1, NAP1L4, NARF, NAT1, NBEAL1, NCAPD3, NCAPG, NCOA6, NCOR2, NDUFB1, NDUFB2, NDUFB4, NDUFB5, NECTIN3, NEDD4L, NEK8, NEUROG1, NFE2L2, NFKB1, NFYA, NHLH1, NID2, NIFK, NINJ1, NIPAL3, NKIRAS1, NLGN1, NLGN4X, NME2, NMNAT3, NOL8, NOTCH2, NPBWR1, NPLOC4, NR3C1, NRBP2, NSMCE1, NT5E, NTN4, NUBPL, NUP107, NUP210, NUP214, NVL, OBSCN, OGN, OPHN1, OPN1LW, OPN5, OR51M1, ORC6, ORMDL1, OSGEPL1, OTOA, OTUD4, OTUD7B, OXR1, P2RY1, P2RY2, PAIP2, PAK2, PARP8, PAX7, PCDH15, PCDH17, PCDHA8, PCDHGB5, PCF11, PCM1, PCMTD2, PCNT, PCSK2, PCSK5, PCSK6, PCYOX1, PDE1A, PDE1C, PDE3A, PDE9A, PDHB, PDK3, PDLIM7, PDPK1, PDSS2, PDXDC1, PDZK1, PENK, PEX16, PFDN1, PGAM5, PGAP6, PGM5, PGR, PGRMC1, PHF13, PHPT1, PI4K2A, PI4KA, PIBF1, PIDD1, PIGH, PITPNM3, PITRM1, PKNOX2, PLA2G4B, PLA2R1, PLAU, PLCG2, PLEKHA7, PLEKHA8, PLEKHG1, PLSCR1, PLTP, PLXNA2, PMM1, PNPLA4, PNPT1, PNRC2, POC1B, POFUT4, POLQ, POLR1A, POLR2H, POPDC2, POPDC3, POU2F1, POU6F2, PPA2, PPFIA1, PPIP5K2, PPM1F, PPP1CC, PPP2R5C, PPP3CA, PRDM10, PREP, PRKAR2A, PRKCH, PRKN, PRPF8, PRTG, PSAP, PSEN1, PSMA3, PSMG3, PTCD3, PTGFRN, PTPN9, PTPRC, PTPRT, PXDNL, PYCR3, QSER1, RAB19, RAB21, RAB33A, RAB3IP, RACGAP1, RACK1, RAD51B, RALGPS1, RANBP10, RANBP9, RAP1B, RAPGEF2, RAPH1, RASSF5, RBM14, RBM26, RBM43, RDM1, RECQL5, RERGL, RETSAT, RFTN1, RGN, RGS12, RGS2, RHBDL3, RHOC, RIDA, RILPL1, RIMBP2, RINT1, RIOK1, RIOK2, RNF128, RNF141, RNF216, ROBO2, ROGDI, RP2, RPA1, RPE65, RPL10A, RPL13, RPL15, RPL18A, RPL21, RPL24, RPL27A, RPL35A, RPL6, RPLP1, RPLP2, RPS11, RPS15, RPS16, RPS19BP1, RPS2, RPS27A, RPS6KA2, RPS6KA6, RPS7, RPSA, RPUSD4, RRAGA, RRP15, RSPH1, RSPO1, RSPRY1, RTEL1, RXFP1, SAMSN1, SAP30, SAP30L, SCARB1, SCFD2, SCG5, SCN1A, SCN2A, SCN8A, SCX, SDAD1, SEL1L, SEMA5A, SERINC3, SERPINB1, SERPINB6, SESTD1, SETBP1, SETD5, SF3B1, SGCE, SH2D1B, SH3D19, SH3GL1, SHF, SHROOM2, SIAH1, SIPA1L2, SIX4, SKIL, SLC13A4, SLC16A13, SLC16A6, SLC1A6, SLC22A3, SLC24A3, SLC25A16, SLC25A4, SLC25A42, SLC26A9, SLC27A6, SLC2A5, SLC35B4, SLC35D1, SLC35F3, SLC36A4, SLC37A2, SLC39A13, SLC4A1AP, SLC4A7, SLC66A1, SLC6A1, SLC6A20, SLC6A5, SLC7A6OS, SLC7A9, SLC8A3, SLC9A2, SLC9A7, SLMAP, SMARCD3, SMG6, SMYD2, SNAP25, SNAPC5, SNRNP200, SNRPA1, SNRPC, SNRPG, SNX16, SNX22, SNX4, SOCS2, SPAG4, SPAG6, SPARC, SPCS1, SPCS3, SPG7, SPOCK1, SPON2, SPRED2, SPSB1, SPTBN5, SQSTM1, SRBD1, SRD5A2, SRP19, SSPN, ST3GAL1, ST6GALNAC3, STAG1, STAM2, STAT5B, STEAP3, STIM2, STMN3, STON2, STRN, STXBP4, STXBP5, SUMO1, SUPT7L, SUSD2, SYNGR3, SYNRG, SYT16, TAAR1, TACC3, TAF11, TAL1, TANK, TBC1D16, TBC1D2, TBC1D20, TBP, TBPL1, TC2N, TCP11L1, TERF1, TEX11, TFDP1, TIPE1, TMBIM1, TMED3, TMEFF1, TMEM59, TMPRSS2, TMPRSS6, TMX2, TNFRSF19, TNFRSF1B, TNKS, TNNI3K, TNPO3, TNRC6B, TOB2, TOM1L2, TOP3A, TOP3B, TOX3, TP53BP1, TPM3, TPO, TPR, TRAF3, TRAPPC6B, TRHDE, TRIAP1, TRIO, TRMT13, TRPC1, TRPV6, TRRAP, TSNARE1, TSPOAP1, TTC1, TTC27, TTC33, TTF1, TTF2, TTLL7, TTN, TUBB1, TUBGCP3, TWIST1, TWSG1, TXNDC15, TXNDC16, TXNDC5, TXNRD3, TYW2, UBA7, UBC, UBE2E2, UBE2G2, UGGT1, UHMK1, UNC5C, UQCRFS1, USH2A, USP14, USP24, USP3, USP34, USP38, USP54, USP7, USPL1, VAV3, VEGFC, VGLL2, VKORC1L1, VPS13C, VPS54, VWA1, VWF, WAC, WBP2, WDR43, WDTC1, WHAMM, WNK1, WNT8A, WNT9A, WTIP, WWC2, XPC, YBX1, YPEL2, ZBTB25, ZC3H13, ZC3H7B, ZCCHC10, ZCCHC9, ZFAT, ZFC3H1, ZFR, ZFYVE28, ZMAT4, ZMYND19, ZNF236, ZNF326, ZNF367, ZNF385B, ZNF398, ZNF532, ZNF592, ZNF799, ZNF821, ZNRF2, ZXDC

Column: 1471-2164-10-87-S3.xls-Sheet1-Unnamed_2
Caption: expression patterns consistent with the microarray results (t-test, p < 0.01, see Additional file **3**)  Additional file 3List differentially expressed genes between broilers and layers validated by qRT-PCR. This file includes the information of differentially expressed genes confirmed by qRT-PCR. The primer sequences used for qRT-PCR are also included  Click here for file
Genes (31): ADIPOR2, ALDH1A2, AOX1, CA2, CA4, COMT, CSRP3, DKK2, DKK3, EDNRA, EDNRB, EOGT, FABP4, FGF1, FGF16, FGFR2, FHL2, HERC4, HS6ST2, HSD17B7, INCENP, MB, MUSTN1, MYL3, NDE1, OXCT1, PDK4, PTCHD1, RLIM, TNNI1, UGT8

Column: 1471-2164-10-87.nxml--Symbol
Caption: few differentially expressed genes involved in satellite cell proliferation, differentiation and muscle hypertrophy (Table **2**)  List of differentially expressed genes related to metabolic regulationRCJMB04_17g4ALDH1A2AER61AOX1UGT8RCJMB04_16d24LOC416154FABP4OXCT1ADIPOR2LOC415786LOC396550PDK4RCJMB04_1d1COMTHSD17B7HERC4LOC422513RNF12RCJMB04_6j20
Genes (12): ADIPOR2, ALDH1A2, AOX1, COMT, EOGT, FABP4, HERC4, HSD17B7, OXCT1, PDK4, RLIM, UGT8
